Paper: PMC13532548
Gene lists read by software from the paper's tables and supplementary files (Rummagene). Names were converted to human gene symbols, whatever the organism studied; row order is not kept.

Column: jhi_20260051_tables3.xlsx-Sheet1-symbol; jhi_20260051_tables3.xlsx-Sheet1-gene; jhi_20260051_tables3.xlsx-Sheet1-hgnc_id
Genes (21): RGS1, INAVA, HLA-DPA1, ZMIZ1, PUS10, STAT4, CCR3, PTPN2, TAGAP, CSK, LPP, UBE2L3, UBASH3A, ARHGAP31, PTPRK, IRF4, SH2B3, ZFP36L1, ETS1, MMEL1, SLC9A4
